Paper: PMC4058589
Gene lists read by software from the paper's tables and supplementary files (Rummagene). Names were converted to human gene symbols, whatever the organism studied; row order is not kept.

Column: JIR2014-138751.nxml--Human
Caption: 200 nM concentration of each primer. Sequences of all primers used are indicated in **Table 1**  Primers used for the real time reverse transcriptase-PCR analysisGAPDHSense:Antisense:MMP-2MMP-3MMP-7MMP-9MMP-12VEGFCol ICol IIIIL-1αIL-6IL-8TNF-α
Genes (9): GAPDH IL1B IL6 MMP12 MMP2 MMP3 MMP7 MMP9 VEGFA
